Paper: PMC10900752 (part 2 of 2)
Gene lists read by software from the paper's tables and supplementary files (Rummagene). Names were converted to human gene symbols, whatever the organism studied; row order is not kept.

Column: 12967_2024_4848_MOESM9_ESM.xlsx-Endothelial_cell-gene
Genes (1597): GFOD1 CHRM3 ATP2B4 FZD4 BGN LRRC8C EHD4 DHRS3 SAT1 LPCAT2 IGFBP4 MX1 CST3 ADIPOR2 IGFBP5 PCDH12 STOX2 NET1 OAZ1 AFAP1 NCKIPSD HLA-C HSP90AA1 HLA-E STAT6 PPT2 PPP1CB ADAM15 SUMO3 ZNF521 ADD3 SOD2 RAB27A HLA-DQA1 NRN1 RAMP3 CLDN5 MATN2 NOTCH1 CCNI GABARAP EIF4A1 NCOA7 TMEM204 BAIAP2 MTSS1 MLEC MSI2 GFRA1 FNBP1L EDEM3 CCND2 ARL6IP1 SEMA3G TNFRSF10D EDNRB RGS16 FRY NOSTRIN TSPAN12 AHNAK MPPED2 CDH13 DNAJB1 ZEB1 RAB31 PTPRN2 TEX264 ZMAT3 JUNB PRDM1 KLF12 GPR160 CHCHD10 TES CSGALNACT1 THBD SLC3A2 SPRED2 IFI27 VAT1 UNC5B SPTAN1 BRI3 FAM89B DDI2 ELN DUSP5 CSRNP1 LYSMD2 NFYB ARLN ABI3 NFKBIA SOD1 PHLDB1 EIF4G3 PRCP RAPGEF1 CA4 TSPO CEP68 BST2 ABCG2 SNRPG PHLDA1 DLL1 ITM2B UBA7 MAP4 MTUS1 SELE HRCT1 LITAF OCIAD2 GATA5 SERPING1 PDZD2 SOX7 ST13 TMT1A RRAS RSL1D1 PLLP IGFBP2 GNG7 DIAPH2 NOC3L GOLIM4 TSPAN2 WWC3 BTBD3 C19orf33 PEMT TGM2 JAM3 DUSP23 MAP4K4 NUFIP2 C8orf33 BOC PLAT CCNL1 GCC2 CSTB DDX21 LAMC1 ZNF385D COL21A1 CHN1 CHST15 ARHGEF17 ESM1 UXT ADD1 GNG11 PKM CDKN1C SEC11A DUSP11 DEPTOR ZEB2 DLC1 CD200 LIMS1 DUSP7 BCL3 FHOD1 COL4A1 NPTN EIF4EBP1 CEBPD MCL1 AHR ODF2L ETV6 TIMP1 NXT1 DIXDC1 AZIN1 CSF1 EEF2 ARHGAP5 ARHGAP25 ARC CNBP REEP3 VEGFC FSTL1 SLC27A3 A4GALT CTSH INSR SLC44A1 SNRPE TLE1 KCTD10 VAMP5 PTMA ICAM2 APRT MMP14 DDIT3 SMIM10 FUT8 TNFAIP3 PFDN5 EIF3E HIBCH HNRNPA1 ANKS1A EMP2 GNAQ IL3RA KDR IFNGR1 MAFB EEF1D PODXL TNFRSF1B NME2 ALDH2 GPR4 TRMT1 MZT2B CALD1 BHLHE40 TPCN1 LXN EPHB4 NRP1 WWP1 ACOT7 COLGALT1 IRF1 TCEAL8 NHERF2 CLU ZNF593 ASPH FTH1 SLC8A1 ARHGEF2 TUBB TPST2 BCAP29 LDLR GNPTAB ANKRD11 LTBP4 FXYD6 MAST4 ERLEC1 HSPA1A NPC2 NFIB AGPAT1 DNASE1L1 THY1 LSM2 LAYN DDT TGFBR3 EEF1B2 EMP1 PIAS1 FILIP1 CASKIN2 DGKI PI16 TUBA1A AGRN COMT THBS1 HS3ST1 SH3BGRL3 GCNT2 PABPC1 CMTM3 HLA-DMB RBP5 ICAM4 NINJ1 EIF1 DUSP1 FHL1 SNTB1 MEIS2 MAP3K8 GIMAP8 ADAMTS6 BNC2 AKIP1 RAP2A SPATA13 LIMCH1 TRIB1 GMNN ELMO1 IL13RA1 SDCBP UBE2S ARHGDIB MTURN FGD4 TACC2 CD36 CD81 EIF2S2 POLR2L TLL1 MGAT4A DSTN TRIM2 PRDX6 RND3 IFITM2 PRMT2IP RXFP1 SLCO2A1 IL33R CPNE5 CHIC2 TM4SF18 P2RY8 SULF1 NR3C1 GIMAP1 MIF TBXA2R HABP4 JDP2 PLEC CREM TBC1D20 CFI PREX2 CSRP2 LMNA RAB13 LRRC8A LYST TP53I11 ADAMTS4 FOXF1 OST4 CNN3 GATA2 APCDD1 CDC42EP4 RCSD1 CCDC85B EFNA1 IFI16 ODC1 PKN3 EHBP1L1 LIMA1 ADAMTS18 RALGAPA1 NUDT14 PDE2A IDH2 ZFAND2A MGP PHC2 ENPP4 TMTC1 ZNF704 ATOH8 WSB1 SPP1 SMOX MFGE8 GALNT18 GLIS3 CYYR1 PIK3C2B MYLK SORT1 DHRS7B RALGAPA2 COL8A1 ACTN1 NPNT RAPGEF4 HIPK2 ITGA8 SLC29A1 TMSB10 CDH5 HMGN2 KCNQ1 VASH1 GRAP EMCN TIMP2 AKAP12 APOL3 A2M ITSN2 GBP4 NRIP1 ATF4 STMN1 FAM89A RILPL2 DPYSL3 CREB3L2 HMGN3 GLUL PSMB9 LTBP3 HOXD9 CYB5R3 ABLIM1 SPRED1 ANGPTL2 YWHAH KCNC4 FAM107A TEAD1 LAMA5 SYNPO HLA-DMA NUDT4 KCNIP4 HOXD8 PGM5 MT1X SLC25A6 SMAD6 PPARG SLC4A7 C1orf54 DGKD CD53 UBE2J1 LAMA4 HSPH1 DSTYK CALCRL TSC22D1 DNAJC1 HIGD1A MRPL32 CDKN1A NDUFA12 GNG12 MYO1C SYT11 SH3PXD2A AGPAT2 CCDC3 P2RY1 TRIB2 FBLN5 CXCL12 ARL6IP5 CD14 HYAL1 FGF2 FLOT1 SOX17 CALCOCO2 APEX1 IL1R1 KLF7 HSD17B12 KPNB1 CETP SLC35B4 TINAGL1 EDIL3 UACA CRIP1 RSL24D1 MYCT1 CKS2 ETHE1 NDUFAF3 STAT3 RBP1 SCIN CPE LIFR SPRY1 PAWR RASAL2 FIS1 CD9 PTPN9 MAF ADCY4 SH3RF1 SLC38A2 GNL3 RAI14 HIP1 CNST PIM3 SEMA6B RBMS2 SERPINE2 PSME1 CCND1 SYNM CUBN F2R HLA-F LBH TM4SF1 SNTB2 PMEPA1 PDLIM4 CFH TACC1 VIPR1 CDKN2B KL NICOL1 CRIM1 ITGA2 FOS ME3 IGFBP3 ENDOD1 NETO2 SMTN HEG1 PRSS23 INHBB RORA HOPX CKLF FMNL3 TMEM233 MYO10 EPS8 COX17 TIPE1 NUCLEOLIN LAP3 IFI35 PLSCR4 KDM6B SLC6A6 CTTNBP2NL AGFG2 ECHDC2 ITGAV COL4A2 DOCK9 GABARAPL2 OSBPL3 ACKR3 PTPRB GPM6A HYAL2 MGST3 RNF144B SNRPD1 GLO1 CYB5A FAM167B NDUFA1 SDC3 NDRG1 TSPAN15 GMFG FRMD4A RSU1 EFEMP1 FKBP9 CLEC3B HAPLN3 HSP90AB1 CAV1 CCPG1 COL6A2 ERC1 ATP13A3 MYOF FLNA PSMB10 RBM3 SNRK MMP15 ADAMTS7 GJA1 TSPAN4 MDK FCN3 NAP1L1 RAPH1 ATP1A1 ASAH1 SERF2 DAB2 FSCN1 ABCG1 KLF9 SULF2 AR GAS2L1 MYLIP RASSF9 HMBOX1 INSIG1 SRSF3 SDF4 SMAD1 IFITM1 S1PR1 FAM162A PLD1 TIMM9 ABI3BP AMD1 MT1G CDV3 GLS LAPTM4B CPQ SFT2D2 CLDN15 ITGA9 SLC12A2 ITPRIPL2 APOL1 PEA15 AP1S2 PPFIBP1 TUBA4A ARRDC2 WFDC1 SPARC SPOCK2 LTBP2 RGS3 MSX1 CAMK2D IFRD1 STC2 ANXA3 NPM1 MBNL2 SOX4 FKBP1A FES MICALL2 ARF6 CAMLG TPD52L1 FBN1 SAP18 UQCRQ CMIP HSPA8 ITGB5 COMMD6 LIMS2 TMEM255B S100A13 SRGN DOCK6 SOCS3 SMAD7 AFAP1L1 KIAA1217 FOSB SQLE RNF130 DENND3 FOLH1 TPD52 MEF2A HDAC1 IL6ST PLOD1 MED13L ABL2 PDIA5 FAM3C MRPS18A LYRM1 FUS CNKSR3 UXS1 RIN2 PNRC1 TFPI FAM107B PALM CKB ACTB BEX5 SNRPF NR4A1 NRP2 KCNMB4 BTG1 NOX4 IL11RA SLC41A3 NDUFB9 CSNK1E ARPC1B HIC1 MT2A BTF3 RABGAP1 RGS5 BCL6B NMT2 TCIRG1 S100A10 FAU TMSB4X FADS3 JAG2 CYTH3 SEC62 PLCB4 DUSP6 HOXB4 PSEN2 FBXO21 PPP2R5A MYL12A GIMAP6 PRKCA B3GNT5 TPM2 GOLM1 KIF1C PCMTD1 ITPKB ITGA1 PALD1 ANKRD44 PROCR SYT15 HLA-DRB1 CPEB4 YES1 CLEC14A IGF2R CD46 CTSC ARL5B ADAMTS5 DNAJC15 NR4A2 PAPSS2 FYN EGFL7 JUND HSP90B1 CD55 RCN2 PLXDC2 HECW2 RAMP2 PLAU SERBP1 MEF2C ADM GPRC5C C1orf21 RAPGEF3 PKP4 FKBP10 COL18A1 SLC1A4 SIRAL2 LOXL2 FILIP1L IL32 TNK2 IER2 ANGPT2 FRMD8 TIMP3 CNDP2 ITPR2 SIPA1L2 PLS3 OSTF1 TNS3 VASP TPM3 MIDN TIAM1 PIK3IP1 NAMPT PLXND1 TNXB PKIG TUBB4B PRKCE ATP2A3 NRGN TUBB6 FNDC3B ARL4A SCPEP1 TXN GRB10 NDST1 PPP1R10 MDFIC USP53 HEY1 LTBP1 BAZ1A CDKN2A HEXIM1 EEF1A1 NUAK1 PTPN12 TLK1 CBLB TNFSF10 CLCN4 MACF1 MRPL14 SLC2A3 F8 PTMS TAGLN TMEM205 ADAMTSL2 CA2 COTL1 FLRT2 PDE8A KANK3 ST6GAL1 PLIN2 THSD7A TIPARP PFDN2 ANXA4 SOX13 RBPMS SLC46A3 PDK4 ENPP2 WDFY1 PTP4A3 JUP FLYWCH2 RNF145 KCNE3 DYSF CMKLR1 CDKN2D EPS15L1 PRKAR1A SCN1B BAX IFI27L2 CYBA FBLIM1 FGFR1 SLC40A1 CTSD KIFC3 TMEM47 SIVA1 SBDS SHC1 VCAN TSPAN7 ITGA5 ARHGEF12 HLA-DPA1 NTN4 SLC1A5 EXOC3L1 PLK2 TBC1D1 MRPL51 ARHGAP6 NME1 PIK3R3 EFHD2 TMOD1 EBPL CD109 PCSK5 APOLD1 ASRGL1 PMP22 ARHGAP18 ARGLU1 APOE EDN1 TCF4 JADE1 NR2F1 EFNB2 RBP7 TTC28 JAG1 RTN4 MRPL23 SSBP3 LDHB AP2S1 AFAP1L2 IL33 NFIA DDX3X KLF4 GRAMD1A PRX GGT5 ESAM CIB1 CCDC50 TFPI2 LAPTM5 PPIC MPRIP RASD1 PGM2L1 LGALS9 TBC1D8 MPDZ MRPL11 CNOT6L ARHGAP29 PDGFB LGMN LGALS8 TMEM179B SEC11C ALPL LAMB1 COL3A1 HSPA1B DNAJB4 ANP32B MARCKSL1 AAK1 NPR1 ICAM1 HSPB1 TSPAN18 LNX1 ITGA3 ARL4D DLL4 EFEMP2 FZD6 CEBPB UBE2K SCARF1 GABARAPL1 PON2 TP53INP2 HLA-DPB1 TMEM132A IDO1 CAP1 MAP1S ETS1 TMEM88 MAFK IER3 NNMT S100A6 ANKRD28 NIN SERTAD1 COMTD1 KANK1 CLIC4 LMO2 PDGFD SEMA3D GABRD RARB NDUFA8 MCTP1 PLSCR1 UBE2L6 SNAPIN KLF2 KCNN3 CD74 YBX3 NEURL1B POLE4 HLA-A BCLAF1 CGNL1 DKK3 DST FABP5 NFKBIZ HNRNPAB CTNNB1 SH2D3C TWF2 HIP1R ZFP36L2 SNCG TLR4 MFSD6 LHX6 MYO5C RASGRF2 TFF3 DGKH TSPAN5 CD93 HES4 GAPDH DNAJA4 TAGLN2 STK38L ABHD5 CLIC1 MALL HLA-DRA ZFP36L1 INTS6 AHI1 NHP2 CHMP4B VIM JAM2 SVIL MCF2L TMEM150C FCGRT KLF6 PRNP NR2F2 HLA-DQA2 ID2 SLC25A25 ARHGAP26 ANXA2 NPTX2 PFN1 FKBP5 AGTPBP1 APLN SQSTM1 HBEGF RASSF2 ITIH5 NEDD8 EEA1 LRP5 PPIA BMP2 VWA1 SGK1 REV3L PXDN HEBP2 F2RL3 GRPEL2 FLT1 PTGIS ADAMTS9 SLC48A1 SCGB3A1 RNF19A FBLN2 ARHGEF10 TPT1 PGRMC2 ID1 AFMID FRMD4B ADAM10 PAM GBP2 VPS37A STARD8 RGCC PLEKHO1 ROBO4 ARRDC3 MAP3K6 SLC22A23 FTL CCL2 SYNGR2 CPXM2 SRSF7 HMGB2 ETS2 STC1 SHROOM1 PPP1R14B CCDC69 IFITM3 CX3CL1 UTRN MGMT C12orf57 COPS8 SH3GLB1 PDCD4 CPNE2 SYNE1 IRF2BP2 TGFB1 ITGB1 LRRFIP1 PTPN14 SORBS2 BTG2 CNTNAP3B MYADM STIM2 OAF RASA4 PINK1 LIPA MAP1B UPP1 EIF3L EIF3A WLS SPARCL1 ATP11A PPP1R14A PCDH17 ST3GAL4 PHPT1 CD151 CXCL2 MZT2A TMCC3 WASF2 DGKE ST8SIA4 HSPE1 SSUH2 TSPAN14 EGR3 TM6SF1 TEK IFI6 CEP85L AQP1 FOXC1 CD59 DNM3 FOXP1 PALMD NCK1 OSBPL1A NDRG2 FURIN EPHA4 RHOU PLCB1 KRTCAP2 TOMM7 CDC42BPA WWTR1 FLT4 CLEC2B LAMB2 GDF6 CXCR4 FAM110D EMID1 ADAM9 SERP1 CDC42EP1 EMP3 IFIT2 INPP5K GALNT1 YBX1 STAB1 KHDRBS3 ISG20 CEACAM1 TNFRSF1A HLA-B TACSTD2 ARL15 ITPR1 NARF LTBR CISD1 RHOB SHC2 ARID5A COL5A2 FNIP2 CTNNAL1 PIEZO2 DHRS7 SBNO2 NFE2L1 TAF1D GUK1 SCML1 IQSEC1 NUCB2 RIMKLB PXN LMCD1 YWHAG ATP1B1 SHANK3 TAF7 PPP1R15A SOS1 EFNB1 ANTXR2 ZC3HAV1 SERPINE1 STOM NPR3 IFI44L BID HMCN1 TPRKB PDCD5 NRARP RBMS1 NUDT16 CAPN2 SERPINB1 CCDC68 TSC22D3 PLEKHG1 ACE SEMA6A SMS TMEM70 ACACB SESN3 LEPR RDH10 BRD2 TMOD2 C7 RND1 C1QTNF1 JUN MMP2 SUN1 CAT CTTN TGIF1 CDC42EP3 CHLSN CD34 JAK1 PREX1 MGLL TRAPPC6A DNASE1L3 GIMAP4 GYPC MAGI1 OLFML2A GIPC2 FAM110A B2M AKAP13 FAM174B PRMT1 LYVE1 KLF10 CMTM8 MYO1B ZFP36 OAZ2 SERPINH1 SNAI1 LGALS1 TAF11 TOB1 KCTD12 SLC23A2 ZBTB16 EIF3H TBCD TBX3 TAX1BP3 NACA PROS1 CAV2 SNRPD2 GIMAP2 LSM5 RBMS3 PPA1 MBNL1 MAPRE2 TMBIM1 RFK PIP4K2A TMTC2 VAV3 GPRC5B GPX3 CRHBP RNMT MRAS SGCE MERTK EVA1B SOX18 AREG TGFBR2 ASS1 C11orf96 MAFF MYL9 FGL2 GSN IKBIP LGALS3BP FNBP1 MAT2A CYSTM1 FOSL2 VOPP1 CRIP2 TSHZ2 HOMER3 CD58 DAZAP2 TNFRSF4 GNAI2 TCN2 LY96 LDLRAD3 CSRP1 ISG15 TRIM22 VAMP8 EGR1 ALDH1A1 ADIRF EPB41L3 TRIM24 SPRY4 CD276 CDC42EP5 SATB1 PLCG2 MEDAG CD1D POMP PPT1 KANK2 MYC LY6E TMEM184B NID1 NID2 PPM1D SEMA3F HLA-DOA PLXNA2 SOST ATF3 CALM2 DNAJA1 BCAM EPAS1 PLAC9 SH3BGRL2 UBB ITGB4 MT1M MAP2 C2CD4B MPZL1 SYNE2 CPM SLC45A4 WNK1 MSN MRPL33 VCAM1 HSPA2 PLEKHA1 RCAN1 SRP14 RHBDF2 SH3BP5 PLA1A EHD3 SFPQ BNIP3L ZCCHC24 PTPRK PNP MXD4 LPAR6 IQGAP2 GIMAP7 ENTPD1 RALB VWF ITGA6 RAB11A RHOJ BMP4 MMRN1 UBA52 CLSTN1 HAPLN1 GAS6 LDB2 EDF1 LGALS3 MECOM UQCRH FAM171A1 ZFYVE21 SUN2 SFRP1 TLE4 CYP1B1 SOCS2 ENY2 MPZL2 IMPDH2 LTC4S PHF10 U2AF1 MMRN2 ENSA EVA1C RAB3C HLA-DRB5 MYO6 GJA4 CARHSP1 HERPUD1 SNED1 IGFBP7 AIF1L GNG2 ACTN4 MT1E KCNJ2 TPM4 ANKRD26 ERMP1 GADD45B DDX3Y MKNK2 CALM1 RSPO3 INMT HLX PRKX ASAP1 TSPAN13 NFAT5 COX16 UGCG RCAN2 FDFT1 BCR PIR VEGFA TLE2 TIMM13 GULP1 LDHA NES KLHL5 IGF2 PBX1 ANO6 DAAM1 ADAMTS1 IRX3 COL15A1 PDE4B IER5 IVNS1ABP ARHGAP4 MET NDEL1 IL27RA UQCRB PMAIP1 EIF3I ARHGEF7 PTTG1IP PLEKHB2 RAPGEF2 S100A11 PCBP2 AGTRAP SLC14A1 IL13RA2 MAN1A1 HIF3A THEM6 ANXA1 NTHL1 NAV1 KITLG TRIM44 PDLIM7 PEBP1 DGKZ HIF1A FN1 TMEM140 INO80C MAP4K5 APLP2 PTGDS PRDX2 GNAS F11R HTRA1 NT5E PDLIM5 ARHGEF15 CADM3 NUPR1 IL4R GADD45A PHLDA3 RASGRP3 CCDC85A APP SLC26A2 S100A16 CRYBG3 SERPINB6 SERPINI1 HSPG2 CRYAB GNAI1 PLVAP SYNJ2 FLNB RWDD1 EHD2 TNFRSF10B ARID5B SPNS2 PPDPF ZFAND1 FBL YPEL2 PITPNC1 HLA-DQB1 AKR1C3 STX12 APLNR STON1 EML1 GIMAP5 RGL1 EXOC6 SCARB1 HSPD1 AKR1B1 BTNL9 PTPRG CTDSPL SEC14L1 KPNA2 SELP COX7C RNASE1 S100A4 PEPD EIF4A2 MCAM ABHD17A CCDC88C SPATS2L PDLIM1 CYB5B SPG7 NOTCH4 PIK3C2A PPM1F JPH4

Column: 12967_2024_4848_MOESM10_ESM.xlsx-Metabolism_genesets-Alanine_aspartate_and_glutamate_metabolism
Genes (34): ALDH5A1 ADSS2 GLS2 CAD ALDH4A1 NIT2 AGXT IL4I1 GOT2 ABAT ASL ASPA GAD2 GFPT1 RIMKLA FOLH1 GLUL GAD1 RIMKLB GLS PPAT GLUD1 ADSL GOT1 ASS1 ASNS ADSS1 GPT2 GFPT2 AGXT2 DDO CPS1 GPT GLUD2

Column: 12967_2024_4848_MOESM10_ESM.xlsx-Metabolism_genesets-Amino_sugar_and_nucleotide_sugar_metabolism
Genes (45): GPI HK1 GALE CYB5R1 GK RENBP CYB5R3 GFUS GFPT1 CYB5R5 GALT HEXB HEXA CMAS PMM1 FPGT MPI UAP1L1 GMPPB PGM3 UXS1 CHIA HK2 PMM2 CHIT1 CYB5R2 CYB5R4 GMDS GNE HKDC1 NPL UAP1 FCSK GMPPA GNPDA1 PGM2 UGDH GFPT2 GALK1 UGP2 HK3 GNPDA2 PGM1 AMDHD2 GCK

Column: 12967_2024_4848_MOESM10_ESM.xlsx-Metabolism_genesets-Arachidonic_acid_metabolism
Genes (62): PLA2G4D CYP4F8 GPX6 ALOX12B TBXAS1 LTA4H PTGDS PLA2G1B PLA2G2C PTGES2 GPX1 PLA2G12A CYP2J2 GPX3 PTGIS PLA2G4E ALOX5 PLA2G10 CYP2E1 PLA2G3 PLA2G2A CYP4A11 PLA2G4B PLA2G2D CYP2C19 PLA2G4A GGT5 PLA2G4C GPX8 GPX7 PLA2G12B ALOX15B PLA2G2E PLA2G4F PLB1 GPX2 CBR3 ALOX12 CYP4F3 PLAAT3 PTGES3 PTGES PTGS1 LTC4S ALOX15 PRXL2B CYP4F2 CYP2U1 HPGDS AKR1C3 EPHX2 PLA2G6 JMJD7-PLA2G4B CYP2C9 GPX5 GGT1 CYP2C8 PLA2G5 CYP2B6 PTGS2 CBR1 PLA2G2F

Column: 12967_2024_4848_MOESM10_ESM.xlsx-Metabolism_genesets-Arginine_and_proline_metabolism
Genes (49): NOS2 ALDH3A2 ALDH9A1 GATM ODC1 MAOB P4HA2 CNDP2 ALDH7A1 MAOA GOT1 ALDH2 PRODH GOT2 LAP3 CKM SMOX OAT CKB P4HA3 ALDH18A1 PYCR3 ARG2 PYCR1 CNDP1 GAMT CKMT1B SMS CARNS1 PYCR2 DAO AMD1 ALDH4A1 CKMT2 P4HA1 ARG1 SRM NOS1 L3HYPDH SAT1 SAT2 PRODH2 HOGA1 CKMT1A ALDH1B1 AGMAT NOS3 AZIN2 AOC1

Column: 12967_2024_4848_MOESM10_ESM.xlsx-Metabolism_genesets-Arginine_biosynthesis
Genes (20): CPS1 ABHD14A-ACY1 OTC ARG2 GLUD2 ASS1 ARG1 GPT2 GLUL GOT2 ACY1 GLUD1 GLS2 GPT ASL NOS1 GOT1 NOS3 NOS2 GLS

Column: 12967_2024_4848_MOESM10_ESM.xlsx-Metabolism_genesets-beta-Alanine_metabolism
Genes (31): ABAT ALDH6A1 DPYS GADL1 SMS SRM HADHA ALDH1A3 HIBCH CARNS1 ALDH3A2 EHHADH ALDH9A1 AOC2 ALDH1B1 UPB1 DPYD ALDH3A1 CNDP1 ALDH2 SMOX ECHS1 MLYCD ALDH3B2 GAD2 CNDP2 AOC3 ALDH3B1 GAD1 ACADM ALDH7A1

Column: 12967_2024_4848_MOESM10_ESM.xlsx-Metabolism_genesets-Butanoate_metabolism
Genes (28): AACS EHHADH GAD1 OXCT2 OXCT1 BDH2 ACSM3 ACADS ECHS1 HADH ACAT1 ACSM4 L2HGDH HMGCS1 ACSM1 ACSM2B HMGCLL1 HADHA ACAT2 ACSM2A ABAT HMGCS2 HMGCL ACSM6 GAD2 ALDH5A1 BDH1 ACSM5

Column: 12967_2024_4848_MOESM10_ESM.xlsx-Metabolism_genesets-Citrate_cycle_TCA_cycle
Genes (30): DLAT SUCLG1 IDH1 SUCLG2 DLST IDH3G SDHA SDHD OGDH ACO1 ACLY MDH1 IDH3B MDH2 PCK1 SDHC PC SUCLA2 OGDHL PDHB IDH2 CS ACO2 PDHA2 FH SDHB DLD PDHA1 PCK2 IDH3A

Column: 12967_2024_4848_MOESM10_ESM.xlsx-Metabolism_genesets-Cysteine_and_methionine_metabolism
Genes (44): TST GOT2 AHCYL1 MPST AHCY DNMT3B LDHC MRI1 SDS APIP AHCYL2 MDH1 MDH2 DNMT1 CBS BHMT2 LDHB BCAT1 ENOPH1 MAT1A CTH SDSL SRM ADI1 GOT1 LDHA LDHAL6A AGXT2 SMS DNMT3A MAT2B MTR MAT2A GSS IL4I1 GCLM GCLC MTAP CDO1 BHMT BCAT2 LDHAL6B AMD1 TAT

Column: 12967_2024_4848_MOESM10_ESM.xlsx-Metabolism_genesets-Ether_lipid_metabolism
Genes (47): PLA2G6 PAFAH1B1 PLA2G2D ENPP6 PLB1 PLA2G4F PAFAH1B2 GDPD3 PLPP3 JMJD7-PLA2G4B CHPT1 PLA2G3 PLA2G4D PLPP2 PLA2G4C PAFAH2 PLPP1 LPCAT4 PLA2G5 CEPT1 PLAAT3 PLA2G4B GAL3ST1 AGPS PLD4 PLA2G1B UGT8 PAFAH1B3 PLA2G12A PLA2G10 PLA2G4E SELENOI PLD1 PLA2G2A PLA2G12B PLA2G2F ENPP2 PLA2G4A PLD3 LPCAT2 LPCAT1 PLA2G7 TMEM86B PLA2G2C PLD2 PLA2G2E GDPD1

Column: 12967_2024_4848_MOESM10_ESM.xlsx-Metabolism_genesets-Fatty_acid_biosynthesis
Genes (13): ACACA FASN ACSL6 ACSL1 ACSL5 ACSBG1 MCAT ACACB ACSL4 OXSM ACSL3 ACSBG2 OLAH

Column: 12967_2024_4848_MOESM10_ESM.xlsx-Metabolism_genesets-Fatty_acid_degradation
Genes (44): CYP4A22 HADHA CPT1B ECHS1 ACADVL ACSBG2 CYP4A11 ACOX1 ECI2 HADH ADH1A ALDH2 ACOX3 ECI1 CPT2 ACSL1 HADHB ALDH3A2 ACAT1 ADH1C ADH5 EHHADH ACAA1 ALDH9A1 ADH6 CPT1A ACADM ACADS ALDH1B1 CPT1C ACAA2 ADH4 ACSL3 ALDH7A1 ACAT2 ACSBG1 GCDH ACSL6 ACSL5 ACSL4 ADH1B ADH7 ACADL ACADSB

Column: 12967_2024_4848_MOESM10_ESM.xlsx-Metabolism_genesets-Fatty_acid_elongation
Genes (30): HSD17B12 HACD4 THEM5 ELOVL1 ELOVL7 ACOT2 PPT1 MECR ELOVL2 ACOT1 ELOVL6 THEM4 HADHA HACD2 HADH HACD1 ECHS1 ELOVL5 PPT2 HACD3 ACAA2 ABHD17B ABHD17A TECR ACOT7 ELOVL4 ACOT4 ELOVL3 ABHD17C HADHB

Column: 12967_2024_4848_MOESM10_ESM.xlsx-Metabolism_genesets-Fructose_and_mannose_metabolism
Genes (33): AKR1B10 AKR1B1 PFKFB4 TIGAR GMDS PFKFB2 SORD ENOSF1 ALDOB KHK PFKFB3 TPI1 ALDOC HKDC1 HK3 FBP1 ALDOA HK2 GFUS FPGT GMPPB PFKFB1 PFKM PFKL FBP2 PMM2 TKFC MPI PMM1 GMPPA HK1 FCSK PFKP

Column: 12967_2024_4848_MOESM10_ESM.xlsx-Metabolism_genesets-Galactose_metabolism
Genes (31): HKDC1 G6PC1 GALE G6PC2 B4GALT2 GALT LCT UGP2 AKR1B1 GALK1 GCK MGAM PGM2 SI PFKL GLB1 AKR1B10 HK3 GANC MGAM2 GALM G6PC3 HK2 GAA B4GALT1 HK1 GLA LALBA PGM1 PFKP PFKM

Column: 12967_2024_4848_MOESM10_ESM.xlsx-Metabolism_genesets-Glutathione_metabolism
Genes (54): GCLC HPGDS GPX2 CHAC1 RRM1 CHAC2 LAP3 RRM2B GSTA2 GGCT GSTA3 TXNDC12 GCLM GPX8 GSTM1 GGT7 GGT1 GSS SMS GPX5 GSTT1 OPLAH GSTT2B IDH1 PGD GPX4 GGT5 GSTO1 GSTM4 GSTM3 GSR MGST2 GPX1 ANPEP GPX3 G6PD GSTA5 RRM2 MGST3 GSTO2 GSTM5 GGT6 GSTK1 GPX6 GSTA4 ODC1 MGST1 IDH2 GSTT2 GSTM2 GPX7 SRM GSTA1 GSTP1

Column: 12967_2024_4848_MOESM10_ESM.xlsx-Metabolism_genesets-Glycerolipid_metabolism
Genes (61): GK2 GPAM DGKQ PNLIPRP2 DGKK PLPP4 ALDH3A2 ALDH1B1 MOGAT2 PNPLA2 ALDH7A1 GPAT2 PNLIPRP1 DGAT2 GLA MGLL MBOAT2 GPAT3 GLYCTK AGPAT1 LPL LIPG DGKD AGK DGKH MOGAT1 AGPAT4 GPAT4 PLPP2 PNPLA3 PLPP3 DGKI AGPAT2 PNLIPRP3 LPIN3 LCLAT1 AGPAT5 MOGAT3 AGPAT3 AKR1B1 ALDH2 DGKG DGKZ PNLIP LIPC LPIN2 DGKA DGKB GK PLPP5 CEL TKFC ALDH9A1 LIPF LPIN1 MBOAT1 AKR1B10 AKR1A1 DGAT1 DGKE PLPP1

Column: 12967_2024_4848_MOESM10_ESM.xlsx-Metabolism_genesets-Glycerophospholipid_metabolism
Genes (96): CHKB ADPRM LCAT GPCPD1 CHKA PLD1 PLPP4 LPIN1 CHAT LCLAT1 LPCAT1 PLA2G4C PLD4 SELENOI CDIPT PGS1 DGKQ DGKB PLA2G2A PLD3 CDS2 GPD1L PCYT1A DGKA PISD PLA2G2E PLD2 PLPP5 GPAM MBOAT7 LPIN3 PCYT1B LPGAT1 PLA2G3 DGKK PLA2G10 LYPLA2 PLAAT3 GPAT3 ETNPPL GPD1 LPCAT2 PLA2G2D PLA2G4F AGPAT2 PNPLA7 AGPAT5 DGKD PNPLA6 GNPAT MBOAT2 CDS1 PLA2G12A CRLS1 ETNK2 PLA2G5 DGKE DGKZ PLPP2 PTDSS2 PLA2G15 ACHE PLPP3 AGPAT4 ETNK1 JMJD7-PLA2G4B LPCAT3 PLA2G4B PLA2G6 PLB1 LPIN2 PEMT GPAT4 GPAT2 PTDSS1 DGKH PLPP1 CHPT1 DGKG PLA2G12B PLA2G4A LPCAT4 MBOAT1 PLA2G4D PLA2G2C PLA2G2F AGPAT1 PLA2G4E PCYT2 LYPLA1 PHOSPHO1 CEPT1 GPD2 AGPAT3 PLA2G1B DGKI

Column: 12967_2024_4848_MOESM10_ESM.xlsx-Metabolism_genesets-Glycine_serine_and_threonine_metabolism
Genes (39): SDSL PGAM2 SRR GAMT MAOA GLDC GRHPR SHMT1 DLD CTH SARDH AOC2 GLYCTK PSPH BPGM ALDH7A1 BHMT AGXT2 DMGDH MAOB SHMT2 CHDH DAO PHGDH ALAS2 AMT PGAM1 SDS GNMT PGAM4 AGXT AOC3 PIPOX GATM PSAT1 CBS ALAS1 GCAT GCSH

Column: 12967_2024_4848_MOESM10_ESM.xlsx-Metabolism_genesets-Glycolysis
Genes (31): ALDOA PFKP PGK1 LDHAL6B ALDOC PGAM1 GPI LDHC PFKL ENO2 PKM LDHB HKDC1 PGAM2 LDHA ENO4 LDHAL6A ENO3 PKLR HK3 HK2 PGK2 TPI1 ALDOB GAPDH PGM1 PGM2 PFKM ENO1 PGAM4 HK1

Column: 12967_2024_4848_MOESM10_ESM.xlsx-Metabolism_genesets-Histidine_metabolism
Genes (23): ALDH1B1 HNMT MAOA ALDH3B1 CNDP2 CARNS1 CNDP1 ALDH1A3 ALDH2 HDC ALDH3A2 ALDH3A1 ALDH9A1 CARNMT1 ASPA ALDH7A1 FTCD MAOB AOC1 ALDH3B2 AMDHD1 HAL UROC1

Column: 12967_2024_4848_MOESM10_ESM.xlsx-Metabolism_genesets-Inositol_phosphate_metabolism
Genes (73): SACM1L IPPK PIP5K1C SYNJ2 MTMR1 PIK3CB CDIPT PLCD3 PIP5KL1 MTMR3 INPP1 MTMR7 ITPKC PLCH1 MTMR6 PIK3C2B PIP4K2A MTMR2 IPMK IMPA1 MTMR4 INPPL1 TPI1 SYNJ1 ALDH6A1 PLCD1 MIOX PIP4K2C PTEN PIK3CG PLCB1 PLCB4 PIP5K1B INPP4A PIK3C3 ITPK1 INPP5D BPNT2 INPP5A MINPP1 INPP5E MTMR14 PLCD4 PI4KA ISY1 INPP5F INPP5K PIK3C2G PIKFYVE PLCB2 PIP5K1A ITPKA ITPKB PI4K2A PLCE1 PLCB3 INPP5B PLCH2 PI4KB PIK3C2A MTM1 PLCG2 PIP4K2B MTMR8 INPP5J INPP4B IMPA2 OCRL PIK3CD PLCG1 PIK3CA PLCZ1 PI4K2B

Column: 12967_2024_4848_MOESM10_ESM.xlsx-Metabolism_genesets-Linoleic_acid_metabolism
Genes (29): PLA2G4C PLA2G10 PLA2G3 PLA2G12A PLA2G6 CYP2C9 PLA2G2F PLA2G2E CYP2E1 CYP3A4 JMJD7-PLA2G4B CYP1A2 PLA2G4F PLB1 PLA2G5 PLA2G4B PLA2G4D PLA2G12B PLA2G4E PLA2G2D CYP2C8 PLA2G2A ALOX15 PLA2G4A CYP2C19 PLA2G1B PLAAT3 CYP2J2 PLA2G2C

Column: 12967_2024_4848_MOESM10_ESM.xlsx-Metabolism_genesets-Lysine_degradation
Genes (59): PRDM2 ALDH3A2 NSD2 PLOD1 SETD7 COLGALT1 KMT2C BBOX1 HADHA EHMT2 EZH2 CAMKMT PRDM9 SETDB2 AASS ALDH2 KMT2E PIPOX KMT5C PLOD3 SUV39H1 SETD3 KMT5A AADAT PHYKPL EHMT1 EZH1 SETDB1 ALDH1B1 EHHADH TMLHE SETD1B KMT5B GCDH DOT1L ASH1L ALDH9A1 KMT2B PLOD2 DLST ACAT1 NSD1 COLGALT2 SETD1A SETMAR KMT2D NSD3 KMT2A HADH HYKK ECHS1 ALDH7A1 ACAT2 OGDHL OGDH PRDM6 PRDM7 SUV39H2 SETD2

Column: 12967_2024_4848_MOESM10_ESM.xlsx-Metabolism_genesets-Oxidative_phosphorylation
Genes (133): COX7B2 NDUFB7 ATP12A SDHC NDUFC2 CYC1 ATP5ME COX4I2 NDUFS6 COXFA4L2 ATP4A ATP6V1B1 MT-ND4 COX7B NDUFA13 SDHB UQCRB NDUFS2 ATP5PF ATP5PD COX6C NDUFB10 ATP5F1E NDUFV3 ATP5MC1 COX8C ATP6V0B ATP5F1D NDUFS1 ATP6V1C1 ATP6V1H UQCR11 NDUFS4 PPA1 NDUFA12 ATP6V0A2 ATP5MG UQCRC1 ATP5MC3 ATP6V1B2 MT-ATP8 NDUFA2 NDUFA8 UQCR10 LHPP ATP5PO ATP5F1C NDUFB1 NDUFB2 UQCRC2 NDUFAB1 ATP6V0D2 NDUFS5 ATP6V0E2 COX5B MT-CO3 MT-CO1 NDUFA5 COX10 ATP6V1G1 NDUFA1 NDUFS8 NDUFA11 ATP6V0D1 NDUFC1 ATP5F1A UQCRFS1 COX17 MT-ND5 MT-ND6 TCIRG1 MT-ND3 ATP6V1C2 MT-ND1 ATP6V1F NDUFS3 ATP6V1G2 NDUFB9 ATP5MF SDHD NDUFA7 MT-ND4L ATP5F1B ATP6V1E1 NDUFA3 ATP6V1E2 COX5A ATP6V1D ATP6V0A1 COXFA4 COX7A2L NDUFB6 NDUFS7 ATP6AP1 MT-CYB ATP6V0E1 ATP6V0A4 ATP6V0C NDUFA6 ATP4B NDUFB4 COX7C COX15 NDUFA9 UQCRQ MT-ATP6 COX6B1 UQCRH ATP5MC2 PPA2 COX6A1 COX11 MT-ND2 NDUFC2-KCTD14 COX4I1 NDUFV2 NDUFB3 UQCRHL NDUFB8 COX6B2 NDUFB5 ATP5PB ATP6V1G3 ATP6V1A NDUFV1 NDUFA10 COX8A COX7A1 SDHA MT-CO2 COX6A2 NDUFB11 COX7A2

Column: 12967_2024_4848_MOESM10_ESM.xlsx-Metabolism_genesets-Pentose_and_glucurote_interconversions
Genes (34): UGT1A9 UGT1A8 UGT2A1 UGT1A5 UGT1A7 DHDH DCXR UGT1A10 UGT1A6 UGDH UGT2B10 AKR1A1 RPE KL XYLB CRPPA UGT2A3 UGT2A2 UGT2B17 UGT2B7 GUSB AKR1B1 AKR1B10 RPEL1 UGT1A4 UGT2B11 CRYL1 UGT2B4 UGT2B15 UGT2B28 UGT1A3 UGT1A1 SORD UGP2

Column: 12967_2024_4848_MOESM10_ESM.xlsx-Metabolism_genesets-Pentose_phosphate_pathway
Genes (30): PGD G6PD H6PD PGM1 RPEL1 PFKP TKTL2 IDNK PFKL GLYCTK PFKM RGN FBP2 RBKS PRPS1 TKT TKTL1 TALDO1 PGM2 GPI DERA RPIA ALDOB ALDOA RPE PGLS PRPS1L1 ALDOC PRPS2 FBP1

Column: 12967_2024_4848_MOESM10_ESM.xlsx-Metabolism_genesets-Phenylalanine_metabolism
Genes (17): PAH ALDH3B2 MAOB MAOA MIF GOT1 AOC2 GOT2 GLYAT ALDH3B1 DDC AOC3 HPD TAT IL4I1 ALDH3A1 ALDH1A3

Column: 12967_2024_4848_MOESM10_ESM.xlsx-Metabolism_genesets-Phenylalanine_tyrosine_and_tryptophan_biosynthesis
Genes (5): GOT2 PAH GOT1 TAT IL4I1

Column: 12967_2024_4848_MOESM10_ESM.xlsx-Metabolism_genesets-Propanoate_metabolism
Genes (32): SUCLA2 LDHA ABAT LDHC BCKDHA ACACB ACAT1 MCEE ACSS3 PCCA BCKDHB ACSS1 HADHA ECHS1 ACADM SUCLG2 SUCLG1 DBT ACSS2 EHHADH LDHB HIBCH PCCB ACACA DLD MMUT ALDH6A1 ECHDC1 ACAT2 MLYCD LDHAL6A LDHAL6B

Column: 12967_2024_4848_MOESM10_ESM.xlsx-Metabolism_genesets-Purine_metabolism
Genes (173): NPR1 ADCY6 AK1 NUDT16 POLR3GL NT5C ENTPD3 POLR3G ENTPD8 PDE6G ADCY8 PDE6A AK6 POLE4 PRIM2 POLR1C PDE4A PDE2A NPR2 NT5E ENTPD6 AK2 NTPCR ADCY10 NME7 PRPS1 PDE4D POLR2K GUCY2F PDE7B HPRT1 POLD4 ADPRM POLR2J3 FHIT PDE3A POLA1 POLR1B XDH PDE6C POLR2I NUDT9 PNP ENPP3 ADCY3 CANT1 ADSS2 PGM1 NME2 POLR2L POLR2B ADCY1 ADCY5 NT5C1B-RDH14 POLR3C RRM1 URAD POLR3D POLA2 IMPDH1 PDE8A NME6 ADA AK3 ENTPD4 POLR3K GUCY1A2 POLR3H PDE1A AK9 PDE7A ALLC PRPS1L1 GDA ENPP4 PDE10A POLD3 GUCY2C ENTPD1 PRIM1 PDE1B NME1 POLR1E PKM ADCY2 POLR3E AK5 AK8 ADK NUDT5 POLR1A ENTPD5 NME4 PFAS PDE6H POLD2 POLR2E PAICS NT5C1B PPAT POLR2J PDE5A PDE1C AMPD3 NT5C2 POLR2F POLE HDDC3 NME1-NME2 PDE6B APRT POLR1D IMPDH2 PNPT1 AK4 POLE2 PDE8B POLR2A NT5M PDE11A POLE3 PRPS2 POLR3A NT5C3B ADA2 DGUOK ADSL POLD1 NUDT2 POLR3B AK7 ADCY9 PKLR GUCY1A1 GUK1 GMPS AMPD2 GART PDE9A GUCY2D DCK POLR3F POLR2G ITPA RRM2B POLR2H AMPD1 POLR1H PDE4C PDE4B POLR2D ENPP1 GMPR PRUNE1 PAPSS2 GMPR2 PDE6D ENTPD2 GUCY1B1 ADCY4 NT5C1A ADSS1 POLR2J2 ATIC PGM2 PDE3B ADCY7 POLR2C POLR1F RRM2 PAPSS1 NT5C3A NME3

Column: 12967_2024_4848_MOESM10_ESM.xlsx-Metabolism_genesets-Pyrimidine_metabolism
Genes (101): POLR3H TYMS POLE3 DPYD POLR2G CAD POLR2A POLR2D POLR3F POLD4 NUDT2 ENPP3 DPYS DCTD POLD3 UCK2 DCK NME6 CTPS2 PNP DCTPP1 DTYMK NT5C2 PNPT1 POLD1 POLA1 POLR3E POLR1H POLR2K POLR1B POLR2H POLR3K ENTPD4 RRM2B AK9 POLR2J3 NT5C PRIM1 NME7 POLR1E ENTPD6 POLR2C NT5C3B POLR3GL POLD2 TK1 POLR3C ENPP1 POLR2J ENTPD3 TK2 UPP2 POLR3G POLE2 POLR2I NME1 NME1-NME2 NT5C1B-RDH14 POLR3B PRIM2 NME2 NME3 RRM1 UPP1 NT5E UCKL1 POLR2E POLR1F POLR2F CMPK1 POLR1C POLA2 POLR2L CANT1 NT5C1A POLR2J2 UPRT ENTPD8 CTPS1 UPB1 ENTPD1 CDA ENTPD5 NT5C3A POLR3D DUT CMPK2 TYMP POLR1D POLR2B POLR1A NT5C1B NT5M POLE DHODH UCK1 UMPS POLE4 RRM2 NME4 POLR3A

Column: 12967_2024_4848_MOESM10_ESM.xlsx-Metabolism_genesets-Pyruvate_metabolism
Genes (39): PDHB LDHC DLD ALDH9A1 FH ME1 PKLR LDHAL6A LDHA ACAT1 LDHD GRHPR LDHB PKM HAGH PCK2 PDHA2 ALDH3A2 ACAT2 ALDH2 ACACA LDHAL6B ACSS1 MDH2 ME2 ALDH7A1 ACYP1 ACACB PC ACSS2 DLAT ME3 MDH1 ACOT12 GLO1 PCK1 ACYP2 ALDH1B1 PDHA1

Column: 12967_2024_4848_MOESM10_ESM.xlsx-Metabolism_genesets-Sphingolipid_metabolism
Genes (47): SPHK1 GAL3ST1 DEGS2 SPTLC3 B4GALT6 SMPD1 PLPP2 ASAH2 PLPP3 NEU2 ACER1 KDSR CERS6 SPTLC1 GALC CERS1 SGPP2 UGCG CERK NEU4 PLPP1 SMPD3 SPTLC2 GBA2 UGT8 ASAH1 SMPD4 ARSA CERS3 SGPP1 NEU3 SGMS2 ACER3 DEGS1 ENPP7 CERS5 GLA GBA1 SGMS1 GLB1 SPHK2 ACER2 CERS2 NEU1 SMPD2 CERS4 SGPL1

Column: 12967_2024_4848_MOESM10_ESM.xlsx-Metabolism_genesets-Thiamine_metabolism
Genes (15): NTPCR AK4 AK7 ALPL AK8 AK5 NFS1 THTPA ACP1 ALPP TPK1 AK1 AK2 ALPI ALPG

Column: 12967_2024_4848_MOESM10_ESM.xlsx-Metabolism_genesets-Tryptophan_metabolism
Genes (40): ASMT KYAT3 KYAT1 ACMSD ECHS1 ALDH2 AADAT DDC TPH2 AFMID IDO2 CAT INMT ALDH7A1 CYP1A2 AOX1 TPH1 CYP1B1 ALDH1B1 SERPINA1 MAOB CYP1A1 HADHA HAAO EHHADH ACAT2 AOC1 OGDHL HADH MAOA KMO ACAT1 TDO2 KYNU ALDH9A1 OGDH GCDH IDO1 ALDH3A2 IL4I1

Column: 12967_2024_4848_MOESM10_ESM.xlsx-Metabolism_genesets-Tyrosine_metabolism
Genes (36): AOC3 LRTOMT DDC TYRP1 ADH5 HGD ALDH3A1 ALDH3B1 ALDH1A3 TPO COMT GSTZ1 GOT1 MIF GOT2 PNMT ADH1B TAT FAHD1 DBH MAOB ADH6 IL4I1 ADH1C ALDH3B2 MAOA ADH1A FAH ADH4 AOC2 TH HPD AOX1 TYR DCT ADH7

Column: 12967_2024_4848_MOESM10_ESM.xlsx-Metabolism_genesets-Valine_leucine_and_isoleucine_degradation
Genes (48): ACSF3 BCKDHA DBT IL4I1 ALDH1B1 MCCC2 MCEE OXCT2 ACADM HMGCLL1 ACAA2 IVD HMGCL PCCA ACADS ABAT HIBCH BCAT1 AGXT2 HADHA ALDH6A1 HADH BCKDHB ALDH3A2 ALDH7A1 ALDH9A1 AACS HMGCS1 OXCT1 MCCC1 ACADSB DLD AUH ACAD8 AOX1 EHHADH ACAT2 ACAT1 ALDH2 HSD17B10 BCAT2 ECHS1 HIBADH PCCB HADHB MMUT ACAA1 HMGCS2

Column: 12967_2024_4848_MOESM10_ESM.xlsx-M1_and_M2_signature-M1_Signature
Genes (14): CD86 CD40 IL1A IL1B KYNU CXCL9 CCL5 CXCL10 CCR7 IL6 IDO1 IRF1 IRF5 CXCL11

Column: 12967_2024_4848_MOESM10_ESM.xlsx-M1_and_M2_signature-M2_Signature
Genes (27): CTSB TNFSF12 LYVE1 TNFSF8 MSR1 CCL13 CTSC CTSA CCL18 FN1 CD276 TGFB3 CCL20 VEGFC CCL4 MMP19 IL4R CLEC7A MMP9 VEGFA CCL22 VEGFB CTSD TGFB2 IRF4 TGFB1 MMP14

Column: 12967_2024_4848_MOESM10_ESM.xlsx-Macrophage_Signature-Phagocytic_activity
Genes (18): NFKBIA GSN HSP90AA1 CTSL MSR1 TUBA1C TLR2 CEBPB THBS1 CCL2 CD74 FCGR2B ITGAM CD93 ITGB1 CTSD TGM2 TREM1

Column: 12967_2024_4848_MOESM10_ESM.xlsx-Macrophage_Signature-Antigen_Processing_And_Presentation
Genes (88): RFX5 PSME1 KIR2DL3 IFNA7 HLA-DMA HLA-DOB CANX IFNA5 KLRD1 HLA-F IFNA13 HLA-DQB1 HSPA4 PSME2 HLA-DPB1 TAPBP KIR2DL1 HLA-DOA CD8A KIR2DS4 CALR HLA-A IFNA8 HLA-DRA PDIA3 LGMN IFNA14 NFYB IFNA17 KLRC2 IFNA2 HLA-E RFXANK IFNA4 IFNA16 HSPA6 IFNA21 CD74 HLA-C NFYA HLA-DRB3 CTSB KIR2DS5 IFNA10 IFI30 HSPA8 NFYC CD8B CD4 HLA-B HLA-DQA2 KIR2DL5A TAP2 KIR2DL4 HLA-DPA1 HLA-DRB5 KLRC1 HLA-DRB4 KIR3DL3 B2M KIR2DL2 IFNA1 HSP90AA1 HLA-DMB PSME3 HSPA1B KIR2DS1 CTSS HSPA2 HSPA1A CTSL HLA-DRB1 HSPA5 IFNA6 HSP90AB1 HLA-G CREB1 CIITA HSPA1L KLRC3 KLRC4 TAP1 KIR3DL2 KIR2DS3 HLA-DQA1 RFXAP KIR3DL1 LTA

Column: 12967_2024_4848_MOESM10_ESM.xlsx-Macrophage_Signature-Angiogenesis
Genes (36): VEGFA PTK2 APOH POSTN KCNJ8 VAV2 NRP1 JAG1 APP CCND2 PGLYRP1 MSX1 ITGAV TIMP1 COL5A2 STC1 LPL VTN LUM PRG2 THBD COL3A1 SLCO2A1 VCAN OLR1 FGFR1 LRPAP1 TNFRSF21 JAG2 SPP1 S100A4 PDGFA PF4 CXCL6 FSTL1 SERPINA5
